Source: Rummagene, which extracts columns of genes from supplementary tables. Genes are given as human symbols even where the study used another organism, and not in the table's order.

Genes (12): ACAD9, DCAF7, DDX10, GNB1, LARP4B, MOV10, NIN, NUP214, PABPC1, PABPC4, RPL36, UPF1
Column: 41598_2022_25412_MOESM2_ESM.xlsx-TableS5_2-Table_S5_2_Significant_oncolytic_MOA_proteins_of_SARS-CoV-2
Caption: of all pathogens for these four diseases can be found in Supplementary Materials, Table **S1.1**  Supplementary Information 2

Genes (100): ADAR, AFG2B, AFG3L2, ALDH3A2, ARAF, ASPH, CARM1, CCT6B, CDIPT, CLPB, CSTF3, DAP3, DARS2, DDX1, DDX20, DHX36, EEF1D, EIF2B3, ERAL1, FAR1, FIP1L1, GALK1, GNAS, GNL3, GSN, HK1, HKDC1, HNRNPA1, HNRNPK, HNRNPR, HNRNPUL2, IGF2BP1, IRS4, KPNA2, LARP1B, LARP7, MAP7D1, MCM4, MEPCE, MOV10, MRPL12, MRPL37, MRPL4, MRPL46, MRPL47, MRPS11, MRPS15, MRPS16, MRPS17, MRPS2, MRPS6, MRPS7, MTUS1, NARS2, NOA1, NOP2, NUP98, OLA1, P4HA1, PABPC1, PAICS, PCBP2, PCID2, PIK3R1, PIK3R3, POLR3F, PRKAR1A, PRKRA, PSMD3, RARS2, RBMX, RFC3, RFC5, RPL11, RPL15, RPL19, RPL23, RPL3, RPL30, RPL8, RPS19, SMC4, SQSTM1, SRPRB, SRSF11, STAU1, SYNCRIP, TARBP2, TCP1, TFB2M, TNNI3, TRIP13, TTC27, UPF1, UXS1, VCP, WDR6, YME1L1, YTHDF1, ZFR
Column: 41598_2022_25412_MOESM2_ESM.xlsx-TableS9-Table_S9_Top_100_putative_MOA_proteins_from_flu_interatome_for_heart_diseases
Caption: of all pathogens for these four diseases can be found in Supplementary Materials, Table **S1.1**  Supplementary Information 2

Paper: PMC9719543
